Gene lists read by software from the paper's tables and supplementary files (Rummagene). Names were converted to human gene symbols, whatever the organism studied; row order is not kept.

Genes (1836): AAAS, AACS, AARS2, ABCA2, ABCA5, ABCB1, ABCB4, ABCC3, ABCC8, ABHD6, ABT1, ACACB, ACAD10, ACAP3, ACBD7, ACIN1, ACRV1, ACSF2, ACTN3, ACTR1B, ACTR5, ACVR1B, ACVR2B, ADA2, ADAM11, ADAM15, ADAM8, ADAMTS13, ADAMTS18, ADAMTS20, ADAMTS3, ADAMTS6, ADAMTSL1, ADCK5, ADCY2, ADCY4, ADCY6, ADGB, ADGRB1, ADGRD1, ADGRG2, ADGRG5, ADGRV1, ADIPOR2, ADM5, ADORA2B, ADPRHL1, ADSS1, AEN, AFG2B, AGAP3, AGER, AGO2, AHI1, AK6, AKAP1, AKAP8L, AKIRIN2, AKR7L, ALG8, ALKAL1, ALKBH2, ALPK3, ALS2CL, AMDHD2, AMH, AMHR2, AMPD2, AMPD3, ANAPC5, ANAPC7, ANGPTL6, ANK2, ANKLE1, ANKLE2, ANKMY1, ANKRD18A, ANKRD18B, ANKRD22, ANKRD34B, ANKRD46, ANKRD52, ANKRD6, ANKZF1, ANO2, ANO7, ANO8, AOC2, AP1G2, AP3B2, AP3M2, APBA2, APBB1IP, APOBEC3F, APOBEC3H, APOC1, APOLD1, APPL2, AQP12A, ARC, ARFGAP1, ARFGEF1, ARHGAP20, ARHGAP33, ARHGAP39, ARHGAP4, ARHGEF25, ARID2, ARID3A, ARID3B, ARK2C, ARL4D, ARMC12, ARRB2, ART5, ASAP1, ASIC1, ATAD2, ATAD3B, ATF4, ATG4B, ATG9B, ATN1, ATP11A, ATP13A1, ATP4A, ATP4B, ATP5MC2, ATP5ME, ATP5MJ, ATP6V0A2, ATP6V1B2, ATP6V1C2, ATP6V1H, ATP8A1, ATXN2, ATXN2L, ATXN7L2, AUP1, AURKB, AVIL, AVP, AXIN2, B3GNT4, B3GNT7, B4GALNT3, B4GALNT4, BAALC, BAHCC1, BAIAP2L1, BAZ2A, BCAT1, BCL7A, BCO2, BCS1L, BEND4, BEST4, BHLHE41, BIK, BIN3, BIRC7, BLK, BMP4, BMPER, BNIP5, BOP1, BPIFB2, BRAP, BRD1, BRF2, BRI3BP, BRICD5, BRINP1, BRSK1, BSN, BST2, BTN1A1, C12orf60, C12orf76, C14orf39, C16orf95, C16orf96, C17orf107, C19orf67, C1QTNF4, C1QTNF8, C1orf159, C1orf232, C1orf35, C20orf96, C2CD2L, C2CD5, C2orf72, C2orf92, C3orf70, C3orf80, C6orf118, C8orf33, C8orf34, C8orf76, C9, CA11, CA8, CABP2, CACNA1H, CACNA1I, CACNB3, CACNG7, CALHM1, CAMK2B, CAMK2N1, CAMK2N2, CAMKK1, CAMKK2, CAMKV, CAPN10, CAPN15, CAPN8, CAPS2, CARD11, CARD14, CARD9, CARMIL3, CARS1, CASKIN1, CATSPER4, CATSPERQ, CBARP, CBS, CBX2, CBX8, CCAR2, CCDC136, CCDC137, CCDC150, CCDC154, CCDC167, CCDC17, CCDC175, CCDC177, CCDC188, CCDC194, CCDC197, CCDC24, CCDC40, CCDC57, CCDC59, CCDC74A, CCDC74B, CCDC77, CCDC78, CCDC88B, CCDC88C, CCDC92, CCHCR1, CCL19, CCM2L, CCNA1, CCNJ, CCNT1, CCR10, CCT2, CD14, CD164L2, CD1D, CD200, CD22, CD247, CD52, CD7, CD72, CDAN1, CDC25A, CDC45, CDCA2, CDCA3, CDH24, CDH7, CDHR4, CDK10, CDK15, CDK18, CDK2, CDK20, CDKN1B, CEACAM19, CELF1, CELSR3, CEMIP, CENPV, CEP131, CEP250, CEP290, CEP72, CEP83, CEP85, CERCAM, CERS5, CES3, CES5A, CFAP119, CFAP144, CFAP157, CFAP251, CFAP44, CFAP70, CFAP77, CFP, CHCHD7, CHD4, CHD5, CHD7, CHEK2, CHGA, CHN1, CHORDC1, CHPT1, CHRNA10, CHRNA6, CHRNA9, CHST1, CHST6, CHTF18, CIAO3, CIART, CIBAR1, CIITA, CIMIP2B, CIT, CKB, CKMT1A, CKMT1B, CKS2, CLASRP, CLCN7, CLDN15, CLEC2D, CLIP1, CLK1, CLK2, CLK3, CLMB, CLSTN3, CLTA, CLTCL1, CLVS1, CMAS, CMTM7, CMTM8, CMYA5, CNFN, CNIH2, CNKSR1, CNNM1, CNNM2, COL13A1, COL14A1, COL2A1, COL8A1, COL9A1, COL9A2, COMMD5, COMTD1, COQ10A, COQ5, CORO2A, CORO6, COX17, COX5B, COX6B2, COX6C, COXFA4L2, CPA1, CPAP, CPLX1, CPNE7, CPSF1, CPSF4, CPSF6, CPT1C, CRABP2, CRACR2A, CRB2, CRIP2, CRTC1, CRYBG2, CRYGC, CRYGD, CSF3R, CSGALNACT1, CSMD1, CSNK1A1L, CSPP1, CSRNP2, CSRP2, CST1, CTDNEP1, CTHRC1, CTPS1, CTTNBP2, CTU1, CXXC4, CYP1A2, CYP27B1, CYP2D7, CYP2E1, CYP2S1, CYP3A5, CYP4F22, CYRIA, CYRIB, CYTH2, DACH2, DAGLB, DBF4B, DCAF13, DCAF15, DCST2, DCTN6, DCUN1D2, DDB2, DDHD1, DDIT3, DDX11, DDX23, DDX31, DDX51, DDX55, DENND3, DENND4B, DENND5B, DENND6B, DENR, DEPDC4, DEPDC7, DERA, DGAT1, DGCR8, DGKZ, DHDH, DHH, DHRS2, DHX34, DIO1, DIPK1B, DISP3, DLG3, DLG4, DLL3, DMRTB1, DNAAF11, DNAH12, DNAH2, DNAJB1, DNAJC2, DNAJC22, DND1, DNHD1, DNLZ, DNM1, DOC2A, DOCK4, DOT1L, DPEP1, DPF1, DPP6, DPY30, DPYSL4, DQX1, DRAXIN, DRC8, DSC3, DSCC1, DTD1, DTX1, DTX3, DUOX1, DUOXA1, DUS1L, DUSP26, DUSP5, DUSP9, DVL1, DYDC2, DYNLL1, DYNLT2, DYRK4, E2F1, E2F5, E4F1, EBF4, EBPL, ECE2, ECEL1, EDA2R, EDRF1, EED, EFCAB10, EFR3B, EFS, EGFL7, EGFLAM, EHMT2, EIF2B1, EIF2B4, EIF3CL, EIF4EBP1, ELAVL2, ELAVL3, ELMO3, ELOC, ELOVL2, ELOVL4, ELOVL6, EMB, EMC9, EME1, EMG1, EMID1, ENC1, ENO2, ENTPD4, ENTR1, ENY2, EP400, EPHX2, EPOP, EPPK1, ERAS, ERI1, ERICH1, ERICH3, ERICH6B, ERP29, ERVK3-1, ESPL1, ESPN, ESPNL, ESYT1, ESYT3, ETNK1, ETV4, ETV6, EVL, EVX2, EXOC3L1, EXOC3L2, EXOSC4, EXOSC8, EYA1, EZH1, FABP5, FAH, FAHD2A, FAIM2, FAM178B, FAM184B, FAM20A, FAM216A, FAM234B, FAM240B, FAM240C, FAM241B, FAM53A, FAM78B, FAM86B1, FANCA, FASN, FAT3, FAU, FAXC, FBRSL1, FBXL14, FBXL6, FBXO16, FBXO17, FBXW12, FCHO1, FCMR, FEZ1, FFAR1, FGF10, FGF17, FGF6, FGF8, FGFR1, FGFR1OP2, FGFR2, FHIP2B, FIGNL2, FIP1L1, FKBP10, FKBP1B, FKBP4, FLAD1, FLT4, FMN2, FNDC11, FNTA, FOS, FOXM1, FOXN4, FOXO6, FRMD5, FSCN2, FSIP2, FTCD, FXYD5, FXYD6-FXYD2, FYB1, FZD10, FZD2, FZD3, G6PD, GABRA3, GAGE10, GAL, GALNT8, GALNTL5, GARIN5B, GAS2L2, GATA4, GATC, GATD1, GCH1, GCHFR, GCK, GCN1, GCNT4, GDF11, GDPD3, GFOD1, GFPT2, GFRA3, GFUS, GHRL, GIGYF1, GINS4, GIP, GJC2, GKAP1, GLB1L2, GLB1L3, GLDC, GLP1R, GMNN, GNAL, GNAO1, GNB3, GNG13, GNGT1, GNL3, GNRH1, GNRH2, GOLGA6L9, GOLGA8A, GOLGA8B, GPA33, GPAT4, GPC2, GPC3, GPC4, GPC5, GPHA2, GPN3, GPR143, GPR162, GPR19, GPR20, GPR3, GPR35, GPR55, GPS2, GPSM1, GPT, GRAMD1B, GREB1, GRIA3, GRIK4, GRIN2B, GRINA, GRIP1, GRIPAP1, GRM7, GSDMB, GSE1, GSTA1, GSTM2, GSTO1, GSTO2, GTF2E2, GTPBP3, GXYLT1, H2AC20, H2BC26, H3-5, HAGHL, HAND1, HAP1, HAPLN3, HAS2, HAUS5, HBB, HCAR1, HCAR2, HCAR3, HCN3, HDAC1, HDAC7, HECTD4, HELB, HELLS, HERC5, HES2, HES6, HEXD, HEXIM1, HGH1, HIC2, HID1, HINFP, HIP1R, HLA-C, HLA-DRB1, HMBOX1, HMCN2, HMGA2, HOMER3, HOXA7, HOXA9, HOXB1, HOXB13, HOXB2, HOXB7, HOXC10, HOXC4, HOXD1, HOXD11, HOXD12, HOXD13, HPGD, HPRT1, HPX, HRK, HS3ST5, HS6ST2, HSD11B2, HSDL1, HSF1, HSPA1A, HSPA1B, HSPE1-MOB4, HSPH1, IARS1, IFFO1, IFI16, IFNLR1, IFRD1, IFT140, IFT81, IGDCC3, IGF2BP1, IGF2BP2, IGHMBP2, IGSF11, IGSF9, IGSF9B, IKBKB, IKZF4, IL11, IL18BP, IL19, IL20RA, IL24, ILF3, IMMP1L, IMPA1, INF2, ING4, INHBB, INPP5E, INTS10, INTS13, INTS6L, INTS8, IP6K2, IP6K3, IPPK, IQANK1, IQGAP3, IQSEC3, ISCU, ISL2, ISYNA1, ITFG2, ITGA2B, ITGA8, ITGAX, ITGB2, ITPR1, IVNS1ABP, IZUMO4, JAKMIP2, JMJD6, JRK, KANSL2, KBTBD8, KCNAB2, KCNB1, KCNB2, KCNC1, KCNC4, KCND3, KCNG3, KCNH8, KCNIP2, KCNIP3, KCNJ12, KCNJ14, KCNJ18, KCNK1, KCNK12, KCNK17, KCNK7, KCNN1, KCNN4, KCNQ4, KCNT1, KCP, KCTD14, KCTD15, KDM2B, KEL, KHDRBS3, KIAA0753, KIAA2012, KIF17, KIF18B, KIF19, KIF1A, KIF21A, KIF3A, KIF5A, KIF5C, KIF7, KLC1, KLHDC9, KLHL17, KLHL42, KLK5, KLK6, KLK7, KMT2A, KMT2B, KMT2D, KMT5A, KMT5C, KNTC1, KRABD3, KRI1, KRR1, KRT10, KYNU, LAG3, LAGE3, LAMA4, LAPTM4B, LARGE2, LARP4, LAS1L, LASP1NB, LBX2, LDLRAD2, LEMD1, LEMD2, LEMD3, LENG8, LEPROTL1, LETMD1, LGALS14, LIG1, LIG3, LILRB3, LIN28B, LINC02210-CRHR1, LMBR1L, LMO1, LMTK1, LMX1B, LOC102724560, LONRF1, LONRF2, LOXHD1, LOXL3, LPCAT4, LPIN1, LPIN3, LRRC24, LRRC43, LRRC53, LRRC56, LRRC71, LRRC74B, LRRIQ1, LRRN3, LRRTM4, LRTM2, LSM1, LSM7, LSS, LTB4R, LTC4S, LUC7L, LUC7L3, LY6G5C, LY6G6C, LY6H, LYAR, LYG1, MAG, MAGEB3, MAGOHB, MAK16, MAMDC4, MAN2A2, MAN2C1, MANSC4, MAP1LC3B2, MAP2, MAP3K12, MAP3K19, MAP7D2, MAPK11, MAPK12, MAPK15, MAPK8IP1, MAPK8IP2, MAPKAPK5, MAPRE3, MAPT, MAT2A, MATCAP1, MBD6, MC1R, MC4R, MCF2L2, MCM4, MCOLN2, MCOLN3, MCRIP2, MCRS1, MCTP1, MDC1, MDK, MED25, MED30, MEGF6, MEIOC, MEIS2, METRN, METTL1, METTL17, METTL26, METTL3, MFGE8, MFNG, MGAT5B, MGST1, MIB2, MICALL2, MIDN, MIGA2, MINK1, MIX23, MLXIP, MLXIPL, MMAB, MMP15, MMP17, MMP23B, MMP28, MMRN2, MNAT1, MNMIP1, MPHOSPH9, MPP3, MROH1, MROH2A, MROH6, MRPL13, MRPL15, MRPL21, MRPL42, MRPL51, MRPL52, MRPS21, MSANTD2, MSC, MSI1, MST1, MST1R, MT-ND6, MT1A, MT1G, MT1H, MT2A, MTA1, MTBP, MTERF2, MTERF3, MTF2, MTHFD2, MTHFSD, MTMR7, MTRFR, MUC12, MXD1, MYB, MYBL1, MYCN, MYG1, MYLK2, MYO15A, MYO19, MYORG, MZF1, NAA25, NAA38, NAA40, NAALADL1, NAB2, NACA, NACA2, NAGPA, NAIP, NAP1L1, NAP1L3, NAPRT, NAT14, NBAS, NBPF11, NCCRP1, NCKAP1L, NCKIPSD, NDOR1, NDRG4, NDUFA12, NDUFAB1, NDUFAF4, NDUFAF6, NDUFAF8, NDUFB9, NECAB2, NELL1, NELL2, NEMP1, NEURL4, NFATC4, NFE2, NFKBID, NFYB, NGEF, NGF, NIBAN3, NICOL1, NINL, NISCH, NKAIN1, NKAIN3, NKX6-3, NLGN2, NOAZFP, NODAL, NOL4L, NOM1, NOP16, NOP56, NOP58, NOPCHAP1, NPAS1, NPDC1, NPFFR2, NPHP4, NPIPB11, NPIPB13, NPM2, NPR2, NPRL2, NPTXR, NPW, NR0B1, NR2C1, NR2F1, NR2F6, NR4A1, NR4A2, NR6A1, NRXN1, NSMCE2, NSUN6, NSUN7, NT5DC3, NTRK1, NUDCD1, NUP107, NUP210, NUP37, NUP62CL, NVL, NXPH4, NYAP1, OBSCN, OBSL1, ODAD1, ODAD3, ODAPH, OOEP, OR13A1, OR2B6, ORAI1, ORC2, ORC6, OSBPL6, OSR1, OST4, OTOG, OTOGL, OTUD3, OXGR1, P2RX2, P2RX6, P3H3, PA2G4, PABPC1L, PABPN1, PACSIN1, PAN2, PANK4, PANX2, PAQR6, PARP6, PARPBP, PASK, PAWR, PAX8, PAXBP1, PBK, PCBP2, PCDH15, PCDH9, PCDHB11, PCDHB12, PCED1A, PCM1, PCMTD1, PCNT, PCNX2, PCOLCE2, PCSK1N, PCYOX1L, PDCD2L, PDCD5, PDE2A, PDE7A, PDZD7, PDZRN4, PEG10, PEX6, PFDN5, PFKFB4, PFKP, PGAM5, PGBD2, PGGHG, PGP, PHAF1, PHB2, PHC1, PHETA1, PHF10, PHF21B, PHKA1, PHKG2, PIANP, PIAS4, PICK1, PIDD1, PIERCE1, PIEZO2, PIF1, PIGG, PIH1D1, PIK3R6, PILRA, PIM2, PIM3, PINX1, PISD, PITHD1, PITPNM2, PIWIL1, PIWIL2, PKD1, PKMYT1, PLA2G3, PLA2G4D, PLAAT3, PLAG1, PLAUR, PLBD2, PLCB2, PLCG1, PLCH1, PLD2, PLEKHA8, PLEKHF1, PLEKHG4, PLIN4, PLOD3, PLPBP, PLPPR3, PLPPR5, PLVAP, PLXNA3, PLXNB3, PMEL, PMF1-BGLAP, PNCK, PNMA2, PNMA8C, PNN, PNPLA3, PODNL1, POLB, POLD1, POLE, POLQ, POLR1C, POLR2H, POLR2K, POMT2, POP1, POP5, POTEF, POTEG, POU2AF1, POU2AF3, POU6F2, PPHLN1, PPM1E, PPP1R16A, PPP1R27, PPP2R2A, PPP2R2B, PPRC1, PRAC1, PRAC2, PRAME, PRB3, PRDM15, PRELID3A, PRKCD, PRKCG, PRKDC, PRKRIP1, PRPF38B, PRPF40B, PRR22, PRRX2, PRSS50, PRSS55, PRTG, PRXL2A, PSMC3IP, PSMG4, PTDSS2, PTGES3, PTK2B, PTMS, PTOV1, PTP4A3, PTPRJ, PTPRM, PTPRS, PURG, PUS1, PVALB, PXDNL, PYCR1, PYGM, PYM1, QSOX2, QTGAL, QTRT1, RAB11FIP3, RAB39A, RABEP2, RABGGTB, RABL6, RACGAP1, RAD51AP1, RAD51AP2, RAD52, RAD54B, RAD54L, RAD9A, RAI1, RALGDS, RAN, RANBP1, RANBP17, RAPGEF3, RAPGEF5, RAPGEFL1, RASA4B, RASD2, RASGRP4, RBFOX1, RBIS, RBM14-RBM4, RBM19, RBM28, RBM38, RBM39, RBM46, RBM6, RBP5, RBPMS2, RCOR2, RDH10, RDH16, REC8, RECQL4, REEP2, REEP4, REG1A, RELT, RENBP, RESF1, REX1BD, RFC4, RFC5, RFX4, RHBDL1, RHEBL1, RHOF, RHOU, RHOXF1, RHPN1, RIC3, RIC8B, RILPL1, RILPL2, RIMBP2, RIMS1, RNASEH2C, RNF122, RNF157, RNF34, RNF44, RNF7, RNFT2, ROBO3, ROGDI, RP9, RPAP3, RPL10L, RPL22, RPL22L1, RPL36, RPL39, RPL39L, RPL3L, RPL41, RPL8, RPS15A, RPS20, RPS21, RPS26, RPS29, RPS6KL1, RRP1, RRP8, RSAD1, RSPH6A, RSPH9, RSPO4, RSRC2, RSRP1, RTKN, RUBCNL, RUNDC3A, RUNDC3B, RUNX2, RYR2, S100A1, S100A13, SACK1F, SAFB2, SAMD11, SAP30, SARM1, SARNP, SART3, SATL1, SAXO4, SBF1, SBK2, SBK3, SBNO1, SCART1, SCD, SCG2, SCG3, SCG5, SCN8A, SCRIB, SDR9C7, SEC11C, SEC14L4, SEC14L6, SEC61G, SEL1L2, SEL1L3, SELENOO, SEMA3F, SEMA4C, SEMA7A, SERPINB1, SERTM1, SETD1B, SETD6, SFI1, SFPQ, SFSWAP, SFXN3, SGSM2, SH2B1, SH2D2A, SH2D5, SH3GL3, SH3GLB2, SHANK3, SHARPIN, SHBG, SHC3, SHC4, SHISA8, SHISAL2B, SHMT2, SHROOM1, SIGIRR, SIMC1, SINHCAF, SIVA1, SIX2, SLAIN1, SLC10A5, SLC12A5, SLC16A3, SLC17A9, SLC1A5, SLC25A19, SLC25A22, SLC25A37, SLC25A41, SLC25A42, SLC25A48, SLC29A1, SLC29A2, SLC2A12, SLC2A4, SLC33A2, SLC35G2, SLC38A1, SLC38A8, SLC39A14, SLC3A2, SLC43A1, SLC45A4, SLC47A1, SLC4A1, SLC4A8, SLC52A2, SLC5A6, SLC5A9, SLC6A16, SLC6A9, SLC7A11, SLC7A2, SLC7A4, SLC8B1, SLCO1A2, SLCO4A1, SLCO5A1, SLF1, SLIRP, SLPI, SMARCD1, SMG5, SMIM10L1, SMUG1, SNAP25, SNAPC1, SNAPC4, SNCG, SNRNP70, SNRPA1, SNRPB, SNRPD1, SNRPE, SNRPF, SNRPG, SNX32, SOCS2, SORCS1, SOWAHA, SOWAHB, SOX11, SOX13, SP6, SPACA6, SPACDR, SPAG11A, SPAG11B, SPATA33, SPG7, SPI1, SPIDR, SPINK8, SPIRE2, SPOCD1, SPOCK2, SPPL2B, SPRING1, SPTBN2, SQLE, SRCIN1, SRP19, SRRM2, SRRM5, SRRT, SRSF6, SRSF7, SRSF9, SS18L2, SSTR5, ST3GAL2, ST6GALNAC1, ST8SIA5, STAB1, STAC2, STAMBPL1, STAR, STAT4, STMN4, STPG2, STRAP, STX1A, STXBP1, STXBP5L, STXBP6, SUDS3, SULT1A1, SULT1A2, SULT1C4, SYBU, SYCP2L, SYNE4, SYNGAP1, SYNGR3, SYT14, SYTL1, TAF1C, TAF1D, TAF2, TAF5, TAFA2, TAGLN3, TANC1, TARBP1, TARBP2, TATDN1, TBC1D10C, TBC1D31, TBC1D8, TBCD, TBK1, TBKBP1, TBPL1, TBX6, TCAP, TCERG1, TCF24, TCHP, TCIM, TCTN1, TDG, TDRP, TEDC2, TEKT2, TELO2, TENT4A, TERT, TEX15, TEX19, TEX30, TFAP4, TFF2, TFR2, TGM1, THAP2, THOC1, THRSP, THYN1, TICRR, TIGD3, TIGD4, TIMELESS, TIMM21, TLCD3B, TLE6, TLL1, TM7SF3, TMA7, TMC2, TMC5, TMC6, TMC8, TMCC3, TMCO6, TMEM120B, TMEM121B, TMEM132A, TMEM145, TMEM178A, TMEM178B, TMEM179, TMEM190, TMEM200C, TMEM240, TMEM258, TMEM41A, TMEM44, TMEM45B, TMEM68, TMEM70, TMEM92, TMPRSS9, TNFRSF10B, TNFRSF10D, TNFRSF19, TNKS, TNS2, TONSL, TOP1MT, TOP3B, TPCN1, TPI1, TPPP, TRA2A, TRABD, TRABD2B, TRAIP, TRAPPC14, TRIAP1, TRIM14, TRIM17, TRIM27, TRIM3, TRIM36, TRIM41, TRIM43, TRIM43B, TRIM71, TRIT1, TRMT1, TRMT2A, TRMU, TRNP1, TROAP, TRPC6, TRPM5, TRPM6, TRPT1, TRPV1, TSEN2, TSEN54, TSGA10IP, TSNARE1, TSPOAP1, TSPYL2, TTC24, TTI1, TTI2, TTLL4, TUBGCP3, TUBGCP6, TULP2, TUSC3, TVP23A, TWIST1, TXNDC17, TYW2, UBALD1, UBAP1L, UBE2I, UBE2N, UBE2NL, UBE2T, UBE2V2, UBE3B, UBN2, UBR5, UBXN11, UBXN8, UCHL1, UCN3, UGT3A1, UGT3A2, ULK1, UNC13A, UNC5B, UNC5C, UNCX, UNG, UNKL, UPF3B, UPP2, UQCC2, UQCC6, UQCRB, UQCRHL, UROC1, USH1C, USP15, USP20, USP21, USP30, USP49, UTP20, VAMP1, VASH1, VCX, VEGFA, VEGFC, VGF, VMO1, VPREB3, VPS28, VSIG10, VSNL1, VSTM2B, VTN, VWCE, VWF, WASHC1, WDFY2, WDR4, WDR54, WDR6, WDR73, WDR74, WDR90, WFIKKN1, WNK1, WNK2, WNK4, WNT10B, WNT5B, WNT9A, WRN, WWP1, XKR5, XKR7, XKR8, XPOT, XRCC3, YAE1, YAF2, YARS2, YBX2, YBX3, YEATS2, YEATS4, YJEFN3, ZBTB10, ZBTB16, ZBTB39, ZBTB48, ZBTB49, ZCCHC18, ZCCHC8, ZDHHC11, ZDHHC11B, ZDHHC17, ZDHHC23, ZFC3H1, ZFHX2, ZFPM2, ZFTRAF1, ZMAT4, ZMYND19, ZNF124, ZNF140, ZNF202, ZNF250, ZNF251, ZNF26, ZNF274, ZNF276, ZNF316, ZNF331, ZNF384, ZNF385A, ZNF385C, ZNF444, ZNF511-PRAP1, ZNF516, ZNF579, ZNF589, ZNF598, ZNF641, ZNF691, ZNF692, ZNF696, ZNF7, ZNF703, ZNF706, ZNF707, ZNF740, ZNF84, ZSCAN18, ZSCAN29, ZSWIM5, ZYG11A
Column: NIHMS2160129-supplement-5.xlsx-res1Significantly_Enriched_Only-gene

Genes (1854): AAAS, AACS, AARS2, ABCA5, ABCB1, ABCC5, ABCD4, ABHD3, ABHD6, ABRACL, ABT1, ABTB2, ACACB, ACAP3, ACBD7, ACIN1, ACSF2, ACSL3, ACTN3, ACTR5, ACTR6, ACVR2B, ADA2, ADAM11, ADAM8, ADAMTS18, ADAMTS20, ADAMTS3, ADAMTS6, ADCK5, ADCY4, ADCY6, ADGB, ADGRB1, ADGRD1, ADGRG2, ADGRL1, ADGRV1, ADIPOR2, ADM5, ADPRHL1, ADPRS, ADSS1, AEBP2, AFG2B, AGAP3, AGAP4, AGAP9, AGBL2, AGER, AGO2, AGO3, AHI1, AHSA1, AKAP8L, AKIRIN2, AKR7A3, ALG8, ALKBH2, ALPK3, AMDHD2, AMH, AMHR2, AMPD3, ANAPC4, ANAPC5, ANAPC7, ANGPTL6, ANK2, ANKDD1A, ANKLE1, ANKLE2, ANKRD10, ANKRD18A, ANKRD22, ANKRD26, ANKRD34B, ANKRD46, ANKRD6, ANO8, ANP32B, ANTKMT, AOC2, AP3B2, APAF1, APOLD1, APOO, APPL2, APTX, AQP3, ARFGAP1, ARFGEF1, ARFRP1, ARHGAP39, ARHGEF33, ARHGEF7, ARID2, ARID3A, ARID3B, ARK2C, ARL17B, ARL4D, ARMC12, ARMC9, ARPC5L, ARRB2, ART5, ASB3, ASIC1, ASNSD1, ASTL, ATAD3B, ATF1, ATF4, ATG101, ATG16L1, ATG4B, ATG4C, ATG9B, ATP11A, ATP13A4, ATP2C1, ATP5MC2, ATP5MC3, ATP6V0A2, ATP6V0B, ATP8A1, ATXN2, ATXN7L2, AUP1, AURKA, AURKB, AVIL, AXIN2, AZU1, B3GAT3, B3GNT4, B3GNT7, B4GALNT3, B4GALNT4, B9D2, BAHCC1, BANP, BAZ2A, BCAT1, BCDIN3D, BCL10, BCL2L11, BCO2, BEND4, BHLHE41, BICD1, BIN3, BIRC7, BMI1, BMPER, BNIP3, BNIPL, BOC, BOD1, BRAP, BRD1, BRD8, BRI3BP, BRICD5, BRINP1, BST2, BTK, BTN1A1, BTN2A1, BUD31, C11orf16, C12orf43, C12orf60, C12orf76, C14orf39, C16orf95, C17orf107, C17orf67, C1QTNF4, C1QTNF8, C1orf159, C1orf232, C1orf35, C1orf52, C20orf96, C2CD2, C2CD2L, C2CD5, C2orf92, C3orf70, C3orf80, C5AR1, C8orf34, C8orf76, C9, C9orf40, CA11, CA14, CABLES1, CABP2, CACHD1, CACNA1H, CACNA1I, CACNB2, CACNB3, CACNG4, CACNG7, CACYBP, CALCOCO1, CALHM1, CAMK2N1, CAMKK1, CAMKV, CAMTA1, CAND1, CAPN10, CAPN8, CAPS2, CARD14, CARD9, CARMIL3, CARNMT1, CASD1, CASKIN1, CATSPER4, CATSPERQ, CBARP, CBX2, CBX8, CCAR1, CCDC136, CCDC137, CCDC154, CCDC169-SOHLH2, CCDC177, CCDC184, CCDC194, CCDC24, CCDC34, CCDC59, CCDC66, CCDC74A, CCDC74B, CCDC77, CCDC78, CCDC88B, CCDC92, CCHCR1, CCL19, CCM2L, CCNA1, CCNJ, CCNJL, CCNL1, CCNL2, CCNT1, CCNT2, CCT2, CCT4, CD14, CD164L2, CD1D, CD200, CD22, CD247, CD52, CD7, CDAN1, CDC25A, CDC34, CDC45, CDC7, CDCA3, CDCA7L, CDH24, CDH7, CDHR4, CDIN1, CDK10, CDK15, CDK17, CDK18, CDK2, CDK2AP1, CDK4, CDK5RAP1, CDKN1B, CDKN2AIP, CEACAM19, CECR2, CELF1, CELSR3, CEMIP, CENPV, CEP135, CEP290, CEP83, CEPT1, CERCAM, CERS4, CERS5, CES3, CFAP144, CFAP157, CFAP20, CFAP251, CFAP44, CGB7, CHCHD1, CHD1, CHD7, CHEK1, CHEK2, CHFR, CHGA, CHKA, CHN1, CHORDC1, CHPT1, CHRNA10, CHRNA9, CHST1, CHST4, CHTF18, CHTOP, CIAO3, CIART, CIBAR1, CIITA, CKB, CKMT1A, CKMT1B, CKS2, CLASRP, CLCN7, CLDN15, CLEC2D, CLIP1, CLK1, CLK2, CLK3, CLK4, CLSTN3, CLTA, CLTCL1, CMAS, CMTM7, CMTM8, CMYA5, CNFN, CNIH2, CNKSR1, CNKSR2, CNNM2, CNTFR, CNTN5, COG4, COL13A1, COL17A1, COL24A1, COL2A1, COL6A5, COL8A1, COL9A1, COL9A2, COLQ, COPZ1, COQ10A, COQ5, CORO6, COX17, COX6B2, CPA1, CPAP, CPLX1, CPNE7, CPO, CPSF1, CPSF4, CPSF6, CPT1C, CRABP2, CRB2, CRIP2, CRYGC, CRYGD, CSAD, CSF3R, CSMD1, CSNK1A1L, CSNK1D, CSNK1E, CSPP1, CSRNP2, CSRP2, CST1, CTC1, CTHRC1, CTTNBP2, CTU1, CXXC4, CYP27B1, CYP27C1, CYP2S1, CYP3A5, CYP4F22, CYRIA, CYTH2, DAGLB, DAPL1, DBF4B, DCAF15, DCHS2, DCUN1D2, DCUN1D5, DDHD1, DDI2, DDIT3, DDIT4, DDX1, DDX11, DDX23, DDX31, DDX39A, DDX3Y, DDX51, DDX55, DDX56, DEF8, DENND3, DENND4B, DENND5B, DENND6B, DENR, DEPDC4, DEPDC7, DGAT1, DGCR8, DHH, DHRS2, DHX34, DIP2A, DIP2B, DLG3, DLG4, DNA2, DNAH12, DNAH14, DNAJA1, DNAJB1, DNAJB6, DNAJC1, DNAJC2, DNAJC22, DNAJC6, DNAJC9, DNASE1, DNASE1L2, DND1, DNHD1, DNM1L, DOC2A, DOCK4, DOCK6, DOLPP1, DOT1L, DPF1, DPH7, DPP10, DPP6, DPY30, DQX1, DRC8, DSCC1, DTD1, DTX3, DUOX1, DUSP1, DUSP2, DUSP26, DUSP9, DVL1, DXO, DYDC2, DYNC2I2, DYNLL1, DYNLT2, DYRK2, DYRK4, E2F5, E4F1, EBF4, EBPL, ECE2, ECEL1, EED, EFCAB10, EFNA3, EFNA5, EFNB3, EFR3B, EFS, EGFL7, EGFLAM, EHMT2, EIF2B1, EIF2B4, EIF4A2, ELAVL2, ELAVL3, ELAVL4, ELMO3, ELOVL4, EMB, EMC6, EMC9, EMG1, EML4, ENC1, ENKD1, ENO2, ENTPD6, ENTR1, EP400, EPHB3, EPN3, EPO, EPOP, ERAS, ERICH1, ERICH3, ERP29, ERVK3-1, ESCO1, ESPL1, ESPN, ESPNL, ESYT1, ESYT3, ETNK1, ETV4, ETV5, EXOC3L1, EXOSC8, EYA1, EZH2, FAH, FAIM2, FAM13A, FAM184B, FAM193B, FAM216A, FAM234B, FAM240C, FAM241B, FANCA, FANCG, FANCL, FANCM, FAR1, FASTKD1, FAT3, FAXDC2, FBRSL1, FBXL14, FBXL20, FBXL6, FBXO10, FBXO33, FBXW12, FCHO1, FCMR, FER1L6, FERRY3, FFAR1, FGF17, FGFR1OP2, FGFR2, FIGNL2, FKBP10, FKBP1B, FKBP3, FKBP4, FLVCR1, FMN2, FNDC10, FNTA, FNTB, FOXC2, FOXD1, FOXM1, FOXN4, FOXO6, FOXRED1, FRMD5, FSCN3, FSD1, FSIP2, FTCD, FXYD5, FYB1, FZD10, FZD2, FZD3, FZD7, G6PD, GABRA3, GAL3ST3, GALNT8, GALNTL5, GARIN5B, GAS2L2, GATA4, GATC, GBX2, GCHFR, GCN1, GCNT4, GDI1, GDPD3, GFOD1, GFPT2, GFRA3, GGCT, GHRL, GIGYF1, GIP, GIT2, GJC1, GJC2, GKAP1, GLB1L2, GLCCI1, GLDC, GLP1R, GMNN, GNAL, GNB1L, GNB3, GNG13, GNRH1, GNRH2, GOLGA3, GOLGA6L10, GOLGA6L9, GOLGA8A, GOLGA8B, GPA33, GPAT3, GPAT4, GPC4, GPC5, GPHA2, GPHRB, GPN3, GPR135, GPR162, GPR3, GPR35, GPR55, GPS2, GPSM1, GPT, GPX1, GRAMD1B, GREB1L, GRIA3, GRIK4, GRIP1, GRM7, GRTP1, GSDMB, GSTM2, GSTM5, GTF2A2, GTF2E2, GTF2H3, GXYLT1, GYPC, H2AC11, H2AC14, H2AC20, H2AC25, H2AC6, H2AZ1, H2BC11, H2BC15, H2BC18, H2BC21, H2BC26, H2BC5, H2BC9, H3-5, H3C10, H3C13, H3C6, H3C8, H4C14, H4C5, HAGHL, HAND1, HAP1, HAS2, HAUS5, HAUS8, HBB, HCAR2, HCAR3, HDAC1, HDAC7, HDHD2, HDX, HECTD4, HELB, HELLS, HES2, HES6, HEXD, HGFAC, HIC2, HINFP, HIP1R, HLA-C, HLA-DRB1, HLA-DRB5, HMCN1, HMCN2, HMGA1, HMGA2, HMGN1, HNRNPC, HNRNPH1, HNRNPH3, HOMER3, HOXA11, HOXA2, HOXA7, HOXA9, HOXB1, HOXB13, HOXB2, HOXB3, HOXB7, HOXC10, HOXC4, HOXD1, HOXD11, HOXD12, HOXD13, HOXD3, HPGD, HPRT1, HPX, HRK, HS6ST2, HSD11B2, HSD17B6, HSDL1, HSF1, HSP90AA1, HSPA1A, HSPA1B, HSPB1, HSPD1, HSPE1-MOB4, HSPH1, HUNK, IARS1, IFFO1, IFI16, IFRD1, IFT140, IFT81, IGDCC3, IGF2BP1, IGF2BP2, IGHMBP2, IGSF11, IGSF21, IGSF9, IGSF9B, IKZF4, IL11, IL18BP, IL19, IL24, ILKAP, IMMP2L, IMPA1, INA, ING4, INHBE, INPP5E, INPP5F, INTS11, INTS13, INTS6L, IP6K2, IP6K3, IPO11, IPO8, IPPK, IQANK1, IQCN, IQGAP3, IQSEC3, ISCU, ISL2, ISYNA1, ITFG2, ITGA2B, ITGA8, ITGAX, IVNS1ABP, JAKMIP2, JMJD6, JRK, KANK1, KANSL2, KANTR, KBTBD2, KBTBD8, KCNA7, KCNB2, KCNC1, KCND1, KCNF1, KCNG3, KCNH2, KCNH5, KCNJ14, KCNJ18, KCNK1, KCNK12, KCNK17, KCNK5, KCNK7, KCNN1, KCNT1, KCTD10, KCTD14, KCTD15, KCTD6, KDM2B, KDM3A, KDM5A, KDM7A, KHDC4, KHDRBS3, KIAA0753, KIAA1958, KIAA2012, KIF17, KIF19, KIF1A, KIF21A, KIF22, KIF3A, KIF5A, KIF5C, KLC1, KLHL17, KLHL42, KLK5, KLK6, KLK7, KLRG1, KMT2A, KMT2C, KMT2D, KMT5A, KMT5C, KNSTRN, KNTC1, KRI1, KRR1, KRT10, L3MBTL4, LAG3, LAGE3, LAMA4, LAMTOR4, LAPTM4B, LARP4, LASP1NB, LBX2, LCN15, LEFTY1, LEMD3, LEPROTL1, LGALS14, LHB, LILRB3, LIN28B, LINC02210-CRHR1, LLPH, LMBR1L, LMTK1, LMX1B, LONRF1, LONRF2, LOXL3, LPCAT4, LPIN1, LPIN3, LRATD1, LRCH3, LRRC30, LRRC56, LRRC71, LRRC74B, LRRIQ1, LRRTM4, LRTM2, LRTM3, LRWD1, LSM1, LSM5, LSM8, LSS, LTB4R, LUC7L, LUC7L3, LY6G5C, LY6G6C, LY6H, LYAR, LYG1, LYLDT1, MACROH2A1, MADD, MAGEB3, MAGOHB, MAMDC4, MAN2A2, MANF, MANSC4, MAP1LC3B2, MAP2, MAP3K12, MAP3K4, MAP7D2, MAPK11, MAPK12, MAPK15, MAPK8IP1, MAPKAPK5, MAPRE3, MAPT, MARK1, MAST3, MATCAP1, MBD6, MC4R, MCM10, MCOLN3, MCRIP2, MCRS1, MCTP1, MDK, MDM2, ME2, MEAF6, MED13L, MED25, MED6, MEGF6, MEIOC, MEIS1, MEIS2, MEMO1, METAP2, METRN, METTL1, METTL17, METTL21A, METTL26, METTL2B, MFGE8, MFNG, MIB2, MICB, MIDN, MIGA2, MIPOL1, MLF2, MLPH, MLXIP, MLXIPL, MMP15, MMP23B, MMS19, MOSPD1, MPDZ, MPHOSPH6, MPHOSPH9, MPLKIP, MPP2, MPP3, MROH1, MROH2A, MROH6, MRPL42, MRPL51, MRPL9, MRPS35, MRPS5, MSANTD1, MSANTD2, MSH2, MSH6, MSI1, MSL1, MSRB2, MST1R, MT-ND6, MT1G, MTA3, MTBP, MTERF2, MTERF3, MTF2, MTG1, MTHFD2, MTRFR, MTX2, MUC12, MUTYH, MXD1, MYB, MYBL1, MYCN, MYG1, MYLK2, MYO15A, MYORG, N4BP2L1, NAA25, NAALADL1, NAB1, NAB2, NACA, NAIP, NAP1L1, NAPB, NAPRT, NAT14, NAXD, NBAS, NBPF11, NBPF12, NCCRP1, NDNF, NDRG4, NDUFA12, NDUFAB1, NDUFAF4, NDUFAF8, NDUFB9, NDUFS3, NECAB2, NEDD1, NELFA, NEMF, NEMP1, NFATC4, NFE2, NFYB, NGF, NIBAN3, NINL, NISCH, NKAIN1, NKAIN3, NKAP, NLGN2, NLRC3, NOAZFP, NOC4L, NODAL, NOL4L, NOP56, NOP58, NOPCHAP1, NPAS1, NPDC1, NPEPPS, NPFFR2, NPHP4, NPIPA1, NPR2, NPTX2, NPW, NR0B1, NR2C1, NR2F1, NR2F2, NR2F6, NR4A1, NR4A2, NR6A1, NRIP1, NRTN, NRXN1, NSUN6, NSUN7, NT5C, NT5C3A, NT5DC3, NTRK1, NUDCD1, NUDT16L1, NUP107, NUP37, NUP62CL, NUP85, NVL, NXF1, NXPH4, NYAP1, OBSCN, ODAD1, ODAD3, OR13A1, OR2B6, ORC2, ORC6, OSBPL6, OSR1, OTOGL, OTUD3, OXGR1, OXSR1, P2RX2, P2RX6, P3H3, P3H4, P4HA1, PA2G4, PABPC1L, PABPN1, PAK1, PAN2, PANK2, PARP6, PARPBP, PAWR, PAXBP1, PAXX, PCBP2, PCBP4, PCDH15, PCDH9, PCMTD1, PCNT, PCOLCE2, PCSK1N, PCTP, PDCD2L, PDCD5, PDE4A, PDE7A, PDZD4, PDZD7, PEG10, PEX6, PFDN2, PFDN5, PFKFB4, PFKM, PGAM5, PGAP6, PGBD2, PGP, PHB2, PHC1, PHETA1, PHF1, PHF10, PHF21A, PHF21B, PHF6, PHF8, PHIP, PHKA1, PHKG2, PHLDA1, PIANP, PIDD1, PIEZO2, PIF1, PIGQ, PIH1D1, PIM2, PIM3, PINLYP, PISD, PITHD1, PKD1, PKDCC, PKN3, PLA2G3, PLAAT3, PLAC8L1, PLAG1, PLAUR, PLB1, PLCG1, PLCXD2, PLEKHA8, PLEKHD1, PLEKHG4, PLGLB1, PLIN4, PLOD3, PLPPR3, PLPPR5, PLVAP, PLXNA3, PMEL, PMF1-BGLAP, PMS1, PNCK, PNMA8C, PNN, PODNL1, POGZ, POLD1, POLE, POLN, POLQ, POLR1C, POLR2H, POLR3K, POMT2, POP1, POP5, POTEF, POTEG, POTEI, POU6F2, PPHLN1, PPIAP40, PPID, PPIL4, PPM1E, PPP1CC, PPP1R12A, PPP1R16A, PPP1R27, PPP1R3F, PPP2R2A, PPP2R2B, PRAC1, PRAC2, PRAME, PRELID3A, PRKAG2, PRKCD, PRKCG, PRKRIP1, PRMT8, PRPF3, PRPF38B, PRPF40B, PRR22, PRRX2, PRSS50, PRTG, PRXL2A, PSD, PSMC3IP, PSRC1, PTBP2, PTDSS2, PTGES3, PTGR3, PTMS, PTOV1, PTP4A3, PTPN5, PTPN6, PTPRJ, PTPRM, PTPRN, PTPRS, PURG, PUS1, PYGM, PYM1, QSOX2, RAB11FIP3, RAB15, RAB21, RAB39A, RABGGTB, RACGAP1, RAD18, RAD51, RAD51AP2, RAD52, RAD54L, RAD9A, RADIL, RAE1, RAN, RANBP1, RANBP10, RANBP17, RAP1B, RAP2C, RAPGEF5, RASD2, RASGEF1B, RASGRP2, RASGRP4, RASSF4, RBBP6, RBFOX1, RBM10, RBM14-RBM4, RBM26, RBM38, RBM39, RBM4B, RBM5, RBM6, RBPMS2, RCC1, RCE1, RCN1, RCOR2, RDH10, RDH14, RDH16, REC8, RECQL4, RECQL5, REEP2, REEP4, RELT, REM2, REP15, RESF1, REV1, REXO2, RFC4, RFC5, RFNG, RFX3, RHBDD3, RHBDL1, RHEBL1, RHOF, RHOT2, RHOU, RHOXF1, RHPN1, RIC3, RIC8B, RILPL1, RILPL2, RIMBP2, RIMS2, RNF122, RNF217, RNF34, RNF44, RNFT2, ROR2, RP9, RPAP3, RPL10L, RPL22, RPL39L, RPL41, RPS10-NUDT3, RPS26, RPS6KA6, RPS6KL1, RRP8, RSAD1, RSPH6A, RSPO1, RSPO4, RSRC2, RSRP1, RUBCNL, RUNDC3A, RUNX2, RYR2, S100A1, S100A13, S1PR1, SACK1E, SACS, SAMD1, SAMD11, SAP30, SARNP, SART3, SAT2, SAXO4, SAXO6, SBK2, SBNO1, SBSN, SCAF11, SCART1, SCD, SCG3, SCG5, SCN11A, SCN1B, SCN4A, SCN8A, SCX, SDAD1, SDK2, SDR9C7, SDSL, SEC11C, SEC14L4, SEC14L6, SEL1L2, SELENOO, SEMA4C, SERPINB1, SETD1B, SF3B1, SFI1, SFPQ, SFSWAP, SFXN1, SFXN3, SH2B1, SH2D2A, SH2D4B, SH2D5, SH3GL3, SH3GLB2, SHISA3, SHISA8, SHISAL2B, SHMT2, SHROOM1, SIGMAR1, SIK3, SIL1, SIMC1, SINHCAF, SIRT7, SIVA1, SIX2, SIX4, SKIL, SLAIN1, SLC12A7, SLC16A1, SLC16A3, SLC25A21, SLC25A22, SLC25A3, SLC25A37, SLC25A4, SLC25A41, SLC26A6, SLC27A1, SLC29A1, SLC29A2, SLC35G2, SLC38A1, SLC38A8, SLC43A1, SLC45A4, SLC47A1, SLC4A8, SLC5A9, SLC61A1, SLC6A16, SLC75A1, SLC7A4, SLC8B1, SLCO1A2, SLCO5A1, SLF1, SLFNL1, SMARCD1, SMG9, SMIM10L1, SMN1, SMN2, SMOC1, SMUG1, SNAP25, SNAPC1, SNAPC4, SNCA, SNCG, SNRNP35, SNRNP48, SNRNP70, SNRPB, SNRPD1, SNRPE, SNRPF, SNRPG, SOBP, SOCS2, SOWAHA, SOX11, SOX13, SP6, SPACA6, SPACDR, SPATA33, SPATS2, SPG7, SPI1, SPINK8, SPIRE2, SPOCK2, SPON2, SPPL2B, SPPL3, SPRING1, SPSB4, SPTBN2, SRCIN1, SREBF1, SREK1, SREK1IP1, SRP19, SRRM3, SRRT, SRSF10, SRSF2, SRSF3, SRSF4, SRSF7, SRSF9, SSH1, SSTR5, ST3GAL2, ST6GALNAC1, ST8SIA4, ST8SIA5, STAC2, STAMBPL1, STAR, STARD3, STAT2, STAT4, STIP1, STK32A, STK36, STK38, STK38L, STOX1, STPG2, STRA6, STRAP, STRBP, STX1A, STXBP1, STXBP5L, STXBP6, STYXL1, SUDS3, SUGT1, SULF2, SULT1C4, SUPT3H, SYBU, SYCP2L, SYN2, SYNE4, SYNGAP1, SYNGR3, SYT14, SYTL1, TAF1C, TAF1D, TAF4, TAF5, TAFA2, TAGLN3, TANC1, TARBP2, TAS2R5, TBC1D3L, TBC1D8, TBCA, TBCD, TBCK, TBK1, TBKBP1, TBPL1, TBX6, TCAP, TCERG1, TCHP, TCTN1, TDG, TDRP, TEDC2, TEKT5, TELO2, TENT4A, TEPSIN, TERF2IP, TERT, TESC, TEX15, TEX29, TEX30, TFEB, TFF3, TGIF2-RAB5IF, TGM1, THAP3, THOC1, THOC3, THOC6, THRSP, THYN1, TIAM1, TIGD3, TIGD4, TIMELESS, TIMM29, TLCD3B, TLCD5, TLE4, TLE6, TM7SF3, TMA7, TMC2, TMC7, TMCC3, TMEM116, TMEM120B, TMEM121B, TMEM145, TMEM161A, TMEM178A, TMEM178B, TMEM181, TMEM190, TMEM200C, TMEM221, TMEM258, TMEM41B, TMEM44, TMEM45A, TMEM65, TMEM79, TMEM81, TMEM86B, TMEM92, TMPO, TMPRSS9, TNFRSF10B, TNFRSF10D, TNFRSF19, TNFRSF25, TNRC6A, TOE1, TONSL, TPCN1, TPI1, TRA2A, TRA2B, TRABD, TRABD2B, TRAF1, TRAIP, TRAPPC14, TRAPPC5, TRH, TRIAP1, TRIM14, TRIM36, TRIM43, TRIM43B, TRIM71, TRIT1, TRMT1, TRMT2A, TRMU, TRNP1, TROAP, TRPM5, TSC2, TSEN54, TSGA10, TSGA10IP, TSNARE1, TSPAN14, TSPAN19, TSPAN4, TSPOAP1, TSPYL2, TTC21A, TTC24, TTC39B, TTI2, TTLL4, TTLL7, TUBA8, TUBD1, TUBGCP3, TVP23A, TWIST1, TXLNG, TYW1B, UBE2B, UBE2I, UBE2N, UBE2NL, UBE2S, UBE2V2, UBE3B, UBN2, UBXN8, UCHL1, UCN3, UGT3A1, UHRF2, ULK1, UNC13A, UNC5B, UNC5C, UNCX, UNG, UNKL, UPF3B, UQCC2, UQCC6, UROC1, USP20, USP21, USP28, USP3, USP30, USPL1, UTP18, UTP20, UTP6, VARS2, VASH1, VCX, VCX2, VCX3A, VCX3B, VEGFC, VGF, VPREB3, VSIG10, VSTM2B, VTN, VWCE, WASHC1, WASHC4, WDFY2, WDR35, WDR4, WDR54, WDR6, WDR73, WDR74, WDR90, WEE1, WFIKKN1, WNK1, WNK4, WNT5B, WRAP53, WRNIP1, WTAP, XCL1, XKR8, XPO1, XPOT, XRCC3, YAE1, YAF2, YARS2, YBX2, YBX3, YEATS2, YJEFN3, ZBTB10, ZBTB16, ZBTB20, ZBTB39, ZBTB40, ZBTB46, ZBTB48, ZC3H8, ZCCHC10, ZCCHC18, ZCCHC8, ZCCHC9, ZDHHC11, ZDHHC11B, ZDHHC16, ZDHHC17, ZDHHC22, ZFHX2, ZFTA, ZFTRAF1, ZFYVE19, ZGLP1, ZMYM2, ZMYM5, ZNF124, ZNF140, ZNF182, ZNF195, ZNF202, ZNF211, ZNF250, ZNF251, ZNF26, ZNF268, ZNF274, ZNF331, ZNF384, ZNF385A, ZNF385C, ZNF444, ZNF511-PRAP1, ZNF516, ZNF579, ZNF589, ZNF638, ZNF641, ZNF674, ZNF691, ZNF692, ZNF703, ZNF706, ZNF738, ZNF740, ZNF827, ZNF84, ZSCAN18, ZSCAN29, ZSCAN9, ZSWIM5, ZWINT, ZYG11A
Column: NIHMS2160129-supplement-5.xlsx-res2Significantly_Enriched_Only-gene

Paper: PMC13103949
